Gene lists read by software from the paper's tables and supplementary files (Rummagene). Names were converted to human gene symbols, whatever the organism studied; row order is not kept.

Genes (15): RGS3 KANK2 CRK PEX5 ADAM9 SLC7A5 EGFL7 SPRED1 HERPUD1 FBXO33 CAMSAP1 IRS1 PLXNB2 PLK2 BAK1
Column: 12985_2018_982_MOESM1_ESM.xlsx-hsa-miR-126-3p-targetGene
Caption: The intersection of differential expressed miRNAs target genes were analyzed by TargetScan7.**1**  Predicted target genes of miRNAs (XLSX 37 kb)

Genes (245): LIFR VOPP1 ATP6V0C CORO1B EN1 NCLN TNFRSF11A DPYSL5 WNK2 NDUFS7 PLIN1 STK11 NDUFA11 C10orf95 ATXN2L STKLD1 LRFN1 SIX5 PRELP USP20 PRKAR1B PLLP FOXP4 TSFM PIP5K1C MIB2 PCDHA9 CBARP SCRT1 ASCL5 MZF1 TFAP2A RAX RTL8C TSPAN10 GNA11 PIAS4 POU3F1 ALKBH6 VPREB1 ISL2 CD7 CLPTM1 GJD3 OTP PCDHA1 PAM16 CACNG7 UBALD1 HOXB5 EHMT1 CCM2L PCDHAC1 HCN2 BRSK2 XKR7 RUNX1 NDUFB10 COL26A1 HAGHL CPLX1 RAB11FIP3 CAMK2N2 DMPK ARHGAP17 GRK6 PDCD1 USP2 ARHGEF4 FETUB ARL2BP ZNF784 COTL1 RGS6 IER3 REPIN1 MARVELD1 TRIM56 RPRML PITX1 GPX1 BICRA H2AC11 CDK5R2 CCNP HOXB8 ACO2 SLC11A1 VMO1 SCGB3A1 PLVAP CEP170B MIF PRKAG2 PCDHA2 NT5C1B-RDH14 SLC12A5 RFX1 GNAI2 FBXL16 SYT5 PCBD1 H2AX SH3GLB2 CASTOR2 CFAP20 ANKRD23 DIRAS1 RTL8A TSPYL2 NDOR1 AURKB INS SLC32A1 ZNF579 RTN2 LRATD1 NEUROG1 WWP2 OSR2 IER2 NRARP SPATC1L SDF4 KRT13 MAP2K7 CERS1 CTAG1A RAI1 EGR3 SPSB4 CCDC106 SLC45A4 EMILIN2 MNX1 ASCL4 PPP1R13B LIPE BSG SLF2 LBX1 SCLY ARAP1 VWA1 KATNIP CTAG1B PIM3 GET4 SLC9A3 EMC10 IL17RE PCDHAC2 EVX1 MLLT1 AGAP1 RPL14 MIDN MAN1C1 FXYD1 CELF4 PCDHA3 PCDHA4 GPR88 PEG10 NRG2 ADAMTSL2 LBX2 PHOSPHO1 CACNA1B GTSE1 PDZD4 STIP1 JUNB OTUD6A PAX2 AP2A2 GAA SPSB1 PRRG2 FMNL1 DCUN1D2 PRELID3A RBPMS2 THOP1 LY9 PCDHA6 KRT86 MAP1LC3B EGR4 PCDHA8 GPC1 PCDHA7 NT5C1B PCDHA5 PCDHA12 NKX2-5 SLC6A1 RTL8B RBM14 MIIP NUDT4 RGS19 MVB12B PCDHA11 UBE2I CLIP2 BAHD1 PARP10 ASPNAT SLC7A8 TMUB1 ZFP36L1 ZNF423 FAM43B MT-ATP6 PIK3R2 PLIN4 HK3 PCDHA13 CABP7 ING5 MGAT4B DEXI ZNF490 WDR45B LTBP4 CXCL12 POU3F3 HSF4 MAFK RTL6 CDA NTNG2 DGCR2 MELTF ST7 CORO7-PAM16 DPYSL4 IQSEC2 FOXL2 COPZ1 DOT1L PCDHA10 ADD1 NCOA1
Column: 12985_2018_982_MOESM1_ESM.xlsx-hsa-miR-3960-Targets
Caption: The intersection of differential expressed miRNAs target genes were analyzed by TargetScan7.**1**  Predicted target genes of miRNAs (XLSX 37 kb)

Genes (132): CPZ PAQR8 AKAP11 DNAJA1 NBPF1 PTGES3L NBPF14 SERBP1 KDM4C NDRG1 HNRNPR FKBP1B PRKAA2 KAT7 STMP1 TRIM5 PLOD1 PRR5L CRNKL1 ARGLU1 RASA1 ATE1 IL17RD GATA2 KDSR OLIG3 TXNDC8 CELF1 HAND1 TK2 KDM2B NRXN1 RSBN1 ZNF322 JRK CERS5 POU5F1 MCCC2 FBXO28 MICAL3 COL19A1 MED6 NAA30 PSD3 CCR3 FLT1 ZNF621 PTPRB SPTSSA ADGRL2 NXPH2 SRSF4 GOPC ADCY3 TMEM74 SRF TMEM41A NBPF20 SLC7A11 CNIH4 ZMPSTE24 LSS DAAM1 AK2 RGS7BP SLC45A3 RPRM NBPF26 CAMKK2 ROCK1 IGF2BP2 GLYR1 GJA5 CALU PTPN22 UBE2G1 ACRV1 EFNB1 NBPF8 MAT2B RNF141 HOXD8 MUC13 LOC102724250 AP3S1 ZDHHC8 APTX NXPH1 NBPF9 CNOT7 ZNF654 SHANK2 FAM131B DPY19L1 SREK1IP1 CASP7 RB1 SMARCA2 KCNJ6 SP1 G2E3 RAB11B MBD1 TNFSF11 POU6F1 KRT81 NIPA2 EIF4A2 ZNF532 F13A1 NAA50 GDE1 CHFR NBPF15 KLHL28 CACUL1 KLHDC10 ETF1 KDM7A PPP6C ZRANB1 HELLS SORCS1 SYNC ERI2 EIF5A2 CCR9 PCNX1 FAM107B PCDH9 SEPHS1 NBPF12
Column: 12985_2018_982_MOESM1_ESM.xlsx-has-miR-335-5p-Targets
Caption: The intersection of differential expressed miRNAs target genes were analyzed by TargetScan7.**1**  Predicted target genes of miRNAs (XLSX 37 kb)

Genes (595): ZNF839 MSMO1 LIN54 NAP1L3 SRPK2 MARCKS A1BG IRF2 MED4 SS18L2 ORMDL1 ZBTB34 TXK ZNF395 GOLM1 ECHDC1 KBTBD8 SLC1A3 ATXN7 ZNF423 ZNF420 MIS18A HMGN2 VTI1B IPPK PLCXD3 GNRHR CLDN12 NEDD4L ZNRF2 NRXN3 CRLF3 GPR155 DHRS11 ELOVL6 DCUN1D1 YES1 KITLG MAB21L2 SEC23A ATAD1 PRTFDC1 BET1 CCNH COL4A5 NCOA1 KDM4A ZIC4 VCPIP1 AUTS2 NEK7 AKAP11 SRSF1 SLC25A4 TSPAN12 PKP4 CCNG1 KMT5A TMEM170A ATP6V1E1 ZNF30 SSR3 UBE2O ADNP OTULIN TOX3 HOXB4 NACC2 RAB11FIP2 BRWD1 PMAIP1 MARCKSL1 ARL8B MAP3K1 MDFIC ADAM23 C3orf52 ZPLD1 TJP1 TTC39B SLC1A1 ELOVL3 NAA15 PLEKHA5 PRDM1 GREM2 CDC23 JARID2 RAP2B DNAJC3 PWWP2A STX17 NAP1L5 MTF1 GCNT1 TMOD1 JAZF1 ZNF655 ZNF99 AUH TENT5A BLCAP HEXIM1 SIX1 MIA2 RRAS2 RAD51AP1 MYH1 ZNF23 KPNA1 NUFIP2 PTEN INTS6 ARFIP1 CCDC82 PROK2 SSBP2 XIAP IPMK NRXN1 HOXB5 SSH2 TMED7 IL18 NIN FOXP2 RNF168 PCDH7 DDX47 VCAN CHST7 E2F6 COL4A1 ZBTB43 BNIP3L PDE4B TRIL RUFY2 FAM178B TCP11L1 GOLPH3L TCF24 B3GALT2 TBC1D15 STAT5B FAM120AOS ZNF728 HTR2C FMR1 PUM2 ETNK1 QSER1 KLF5 ADRA2B USP53 WNK3 SLC4A10 SYS1 ST20-MTHFS CHUK PRR14L SERINC1 HS6ST2 NRGN NFIA PCMTD2 MTSS1 TRIB1 SEPTIN7 PRSS35 TMEM135 GPBP1 NGLY1 IL6R AGAP1 MIGA1 ELF2 SERINC5 NR2C1 SBNO1 TMPO TNFAIP6 AZI2 RAB39B PGRMC2 ISCA2 PAK2 MYL12B ZIC5 ROBO1 SLC38A1 SMCR8 REPS2 TNRC6A CAPRIN1 PCDH19 FAM217A SMIM18 CDS2 ZNF292 NDFIP2 PTP4A2 HIC1 ZNF225 CHST10 ZBTB44 LAMP1 DENND1B DPY19L4 UBA6 CTNNBIP1 UMAD1 MYH4 BBX ABCA1 LRP5 INSYN2A TMEM131L CCM2 RAP1A PCDH17 NUP43 RNF150 SYT4 MICU3 NDUFA2 WNK1 PNMA1 MAP7 GLCE GPR22 GSK3B EYA1 ASAH2B PNRC2 ANKRD50 BNIP2 DNAJC6 SEMA4B ZNF287 CEMIP2 IDH1 PABPC5 PRDX3 ZNF793 CAPN6 ZNF654 EFNA5 FBN1 SPHKAP PIK3C2A KCNIP4 BEX5 VEPH1 ARHGAP20 CBFA2T3 FRMD5 DHX15 KDM6A TXLNG USP46 TGIF1 ZNF117 SPOPL NUS1 NSD2 SPOCK1 SEC24A CREBZF PPARGC1A ZNF107 PRRG1 PTGER4 SLC7A1 ZNF91 NCOA2 PTPRB RAI14 UBE2R2 SPSB4 LPAR1 FRA10AC1 LYPLA1 SESN2 MTHFS PPP4R3B PAQR9 LMNB1 UQCRFS1 IGSF8 ATRN RPRD1A SCG5 TNKS2 MYCT1 PRTG TFRC ZBTB18 SMS CDC40 GXYLT1 RBBP6 RYBP ATXN7L3B CSNK1G3 ESRRG TMEM168 SEC14L1 TRPM7 TACR3 MAP4K4 FZD3 TRAPPC6B FREM1 SEM1 KCNK3 TGFBR2 CNOT6L CALCRL TXNRD1 ZNF676 TOP2B PIKFYVE TMED5 PEX11A CBLN1 DLGAP1 GLS ADAM10 TPST1 HOXD10 MED12 FNBP1L PCNP SLC16A6 ATF2 SDHD RCHY1 AKAP12 PJA2 ZNF730 ZNF493 TNPO1 ENTPD5 SCN2A PDE7A ZNF208 PPM1K MIER1 TMEM263 N4BP1 PPIF CLDN14 ATP6V1B2 MMGT1 EOMES CAMTA1 SAFB GPR180 SH3BGR VKORC1L1 FKBP5 PAK3 FAM234B ABRAXAS2 ERBIN CAB39 PAX9 APAF1 HNF4G CPSF4 VGLL3 LMBR1 SLC7A6OS NUAK2 GABRG1 PPP4R4 TADA1 EXOC3L4 PNMA2 HELZ RALYL SESN3 UBE2K CEP350 RETREG3 PPP2R5E ZMYM2 SFXN5 AP1S2 CNN2 PLAU ZNF140 IL12B MED12L FUT4 SHROOM2 ADGRG2 STXBP6 TSHZ3 MEX3C MOGS SEMA6D GPRIN3 CCK GNPDA1 TAF9B SWT1 VRK3 TUSC2 YOD1 HAPSTR1 RCN1 SNX5 PNRC1 LONRF3 PITPNC1 COG3 LRCH1 BCL2 FUT9 TLK1 STARD3NL NUP50 CAV2 ARMC8 ZNF765 SNRPC CHSY3 SLC18A2 C2orf69 NEK6 TNFAIP3 WBP2 DDX4 ZDBF2 TMOD2 RBM6 TFAM MAPRE1 PDLIM5 LPP KLF3 MAPK1IP1L SPRY2 LMAN2 ERC2 CLCN3 HDX G3BP2 B3GNT5 MAML2 KLHL28 CXCL12 SLC7A2 MBLAC2 BRCC3 QTMAN HNRNPU SLC38A2 INTU TMEM245 JCAD PDPK1 NKAIN2 COX16 REEP1 GLB1L3 PRKCSH BTBD1 ACVR1C LPGAT1 RGS8 FAS SLC6A14 RBM25 C6orf62 WDR37 MEF2C SLC4A4 PPP6C SEC23IP RTF1 WTAP ZNF267 SAMD8 BTAF1 ZNF257 CGGBP1 TOX FBXO32 NCOA6 POU4F2 MEIS2 EBF3 MRC1 ZNF138 ELF5 USP45 GGNBP2 CCL7 CCSAP CTCF RAB8B SLC12A2 SATB1 UBE2D1 TRDN CUL3 LBR ESRP1 STK4 GHITM GALNT12 ZFHX4 NTS CCNT2 PPP1R12A SOCS6 TAB3 ANO4 FASTKD3 FILIP1 ATP11C LGR4 INPP5A BTBD8 DCDC2 CLEC1A SOWAHC ALDH1A2 PKIA OSBPL8 CELF1 PHF19 TOP1 RPRD2 FYB1 NR6A1 HMGB2 WDR20 ZC3H12C SPTSSB ADGRL2 LRRC40 TRIM63 PTBP3 ACSS1 ZDHHC17 RIC1 SLC35E2B MAK16 ABHD18 EIF3A MAGOHB ATG12 BORA PRLR NLK ANKRD33B KPNA4 TBC1D12 CFL2 STX12 WHAMM CASP7 AMBRA1 HSPA12A NOL4 ASF1A CTCFL UBL3 NDUFC1 MET RADX DLG2 STEAP2 FBN2 MEIS1 ACER2 CACUL1 MAGEB10 PDCL3 TMEM87B IPO5 ZNF506 MCFD2 SAFB2 CCDC6 HYCC2 PDIA6 ZNF667 CA2 CNR1 THAP12
Column: 12985_2018_982_MOESM1_ESM.xlsx-hsa-miR-23a-3p-Targets
Caption: The intersection of differential expressed miRNAs target genes were analyzed by TargetScan7.**1**  Predicted target genes of miRNAs (XLSX 37 kb)

Paper: PMC5914056
